Paper: PMC4021719
Gene lists read by software from the paper's tables and supplementary files (Rummagene). Names were converted to human gene symbols, whatever the organism studied; row order is not kept.

Column: NIHMS258587-supplement-6.xls-suicide_case_only_males_cutoff-GENE
Caption: was no overlap between the top male and female SNP lists (p < 0.001) (**Supplementary Tables 3**)  Supplementary Table 3: Association Results for the top 2,347 SNPs with p < 0.001 identified in the male-specific attempted suicide association analysis (GAIN-BP, TGEN, and German samples). The minor and major alleles, minor allele frequency, likelihood ratio p-value, and odds ratio are given for each SNP. Odds ratios represent the risk for the minor allele using an additive model. Chromosome, base pair locations, and RefSeq gene locations were taken from the UCSC Genome Browser (March 2006). The genotyping status for each SNP is reported individually for each study (GAIN-BP, TGEN, and German samples) as imputed (I) or observed (O). Table abbreviations: BP- base pair; Alleles – minor, major allele; MAF- minor allele frequency; CHR-chromosome
Genes (228): ABCB1 ABLIM2 ADAMTS2 ADAMTSL3 AFF3 AHCTF1 AKAP6 ALDH1L1 ANKLE2 ANKRD27 ANKRD28 ANO6 APH1B ARAP3 ARHGEF28 ARSB ASIC2 ASTN2 ATP2B1 ATP2C2 ATP6V0A4 ATXN7L1 AUTS2 BANK1 BASP1 BMS1 BZW1 C9orf153 CACNA1C CACNA2D1 CACNG1 CALCR CAMK1D CARMIL1 CAV1 CCDC8 CCL28 CDH4 CELF4 CGNL1 CHFR CHRM2 CMIP CNBD1 CNTNAP2 CNTNAP5 COA6 CORO2A CPNE3 CREG1 CRYL1 CSMD1 CTAGE1 CXCL8 DCBLD1 DCC DCHS1 DDAH1 DDRGK1 DMRT3 DNAAF9 DNAH6 DVL2 ELSPBP1 EMID1 EML6 ENOX1 EPB41L3 EPHB1 EPHB2 EPYC FABP12 FAM107B FAM110C FAM114A1 FAM194C FAT3 FBXL17 FBXO25 FOLH1 FOXL2 FPR3 FRAS1 FRMD3 FRMD4A FRMD6 GARIN1B GARIN5B GAS2 GIPC1 GLT1D1 GMPS GNPTAB GOLGA3 GUCY1A2 HELT HHAT HLCS HNRNPA1L2 HNRNPM IGFL2 IL11 IRAG1 ITPA ITPR2 KCNIP4 KCNK1 KCNK10 KCNMA1 KCNS3 LASP1 LCTL LINGO2 LOXHD1 LRP1B LRRTM4 LUZP2 MACROD2 MAGI2 MALT1 MAML3 MAP3K9 MAPK8IP3 MAPKAPK2 MAPRE1 MDN1 MEPE MICU3 MIGA1 MNDA MS4A15 MYH11 MYO5A MYOM1 MYOM2 NALF1 NCALD NCAM1 NCKAP1L NCKAP5 NCOA7 NGF NKAIN2 NPAS2 NPAS3 NTM NUP98 NXPH2 OCA2 OSER1 OXR1 PALM2AKAP2 PDE3A PDE4D PDGFC PDRG1 PDZD8 PHACTR2 PHLDB3 PKP4 PLA2G4A PLCB1 PLOD2 PRDM16 PRKAG2 PRKCQ PSD3 PSG11 PTCHD4 PTER PTPRB PTPRT RAB3C RASSF2 RBFOX1 RDX RGS17 RHBDD1 RHBDF2 ROR2 RYR2 SACS SEMA5A SH3PXD2B SHC3 SHLD1 SKAP1 SLC1A2 SLC25A21 SLC25A36 SLC28A1 SLC35D4 SLC37A2 SLC4A11 SLC7A9 SLIT3 SORBS1 SORL1 SPATA17 STEAP3 SULF2 SUSD1 SYCP3 SYNPR TAFA1 TARBP1 TENM2 THEMIS THSD7B TLE4 TLR6 TMEM268 TPCN2 TRPM3 TTLL7 TTLL9 UMODL1 UPK1A VIP VWC2 WWOX XRCC4 ZDHHC14 ZIK1 ZNF516 ZNF749 ZNF778 ZNF804B

Column: NIHMS258587-supplement-9.xls-suicide_stratified_no_etoh_subs-GENE
Caption: evidence for an interaction with this important clinical co-morbidity. Only two SNPs (rs2900032 and rs2175**6**)  Supplementary Table 6: Association Results for the top 2,585 SNPs with p < 0.001 identified in the substance free attempted suicide association analysis (GAIN-BP and TGEN samples). The minor and major alleles, minor allele frequency, likelihood ratio p-value, and odds ratio are given for each SNP. Odds ratios represent the risk for the minor allele using an additive model. Chromosome, base pair locations, and RefSeq gene locations were taken from the UCSC Genome Browser (March 2006). The genotyping status for each SNP is reported individually for each study (GAIN-BP, TGEN, and German samples) as imputed (I) or observed (O). Table abbreviations: BP- base pair; Alleles – minor, major allele; MAF- minor allele frequency; CHR-chromosome
Genes (265): A1CF ABLIM2 ADAM19 ADAMTS12 ADARB2 ADGRL3 ANKRD28 ANKS1B ANO7 ANTXRL AP3S2 ARHGAP28 ASTN2 ATL1 BCL6 BMP5 BMP6 BMPR1A BTBD9 C2orf69 CA10 CAGE1 CAMTA1 CAND1 CAPS2 CATSPERB CCNI CD93 CDH12 CDS2 CEP290 CHN2 CISD2 CLIC5 CMTM6 CNTN5 CNTNAP5 COL19A1 COL6A6 CR2 CSGALNACT1 CTNNA3 CYTH4 DAPP1 DNAH17 DOCK4 DOCK8 DPP6 DPYD DSCAM DYSF EEPD1 EIF2B1 ELAC2 EML6 ENOX1 EPB41L3 ESRRG EXOC2 EYS FAM171B FAM178B FAM194C FANCI FARP1 FAT2 FBXW7 FGD5 FGF14 FHDC1 FIRRM FNDC3B FOXN3 FOXP2 FRMD5 FSIP1 FSTL5 GABRB1 GALNT18 GAS7 GATA4 GDAP2 GFRAL GLIS3 GNAI1 GOT2 GPC6 GPM6A GRID1 GRIK1 GRM7 GTF2H3 GZF1 HDGFL2 HEATR1 HINT1 HIVEP2 HMGCLL1 HMGXB4 HS6ST3 HSDL2 HTRA1 IGSF21 INCENP ITGA8 ITGAV ITGBL1 JADE2 JAKMIP1 JHY KAT6B KATNAL1 KCNB1 KCNN1 KCNQ1 KCNS3 KCTD16 KDM4C KIAA1549 KIFC1 KRTAP22-1 KYNU LATS2 LIMD1 LNX2 LPA LRFN2 LRMDA LRP1B LVRN MACROD2 MACROH2A2 MAML2 MANBA MAP4K5 MAP9 MCF2L2 MECOM MED23 METTL16 MGAT5B MGMT MICU1 MLF1 MOXD1 MPPED2 MTHFD1L MTHFSD MVB12B MYO16 MYO18B NALF1 NAV3 NCK2 NEK10 NFIA NFX1 NKAIN2 NKAIN3 NPAS2 NRG3 NTRK2 OIT3 OPCML PAIP2B PARD3B PARVA PDE10A PDE4B PDLIM3 PER3 PHF1 PHF10 PHYH PID1 PLA2G4C PLCG2 PLCH1 PLCXD2 PLEKHA5 PLEKHA7 PLIN4 POLG PPP1R21 PRDM5 PREP PRKCH PRR5-ARHGAP8 PSD3 PTPN3 PTPN6 PTPRD RALGPS2 RARRES1 RBM15 RBMS3 RCAN3 RDH10 RELN RGS7 RIOK1 RLBP1 RLIG1 RNF152 RSPO2 SACS SCAF4 SCD5 SCP2 SCYL3 SELE SELL SEMA5A SGIP1 SIPA1L1 SLC16A4 SLC1A2 SLC23A2 SLC9B1 SLC9B2 SNF8 SNX10 SORCS2 SPART STARD9 STK40 SYN3 SYNGAP1 TAB2 TAF1L TAF2 TBC1D4 TCERG1L TEK TENM4 TENT4A TIAM1 TIMM17A TMEM132D TMEM135 TMEM156 TNNI3K TPRG1 TRPV1 TRPV2 TTC9 TTLL6 TYW5 UBE2D3 UBE2Z UTRN VAT1L WDR27 WDR37 WWOX XCL1 ZBTB16 ZBTB9 ZC3H12D ZC3HAV1 ZFHX3 ZHX2 ZNF37A ZNF638 ZSCAN32

Column: NIHMS258587-supplement-7.xls-suicide_case_only_females-GENE
Caption: the top male and female SNP lists (p < 0.001) (Supplementary Tables 3 and **4**)  Supplementary Table 4: Association Results for the top 2,715 SNPs with p < 0.001 identified in the female-specific attempted suicide association analysis (GAIN-BP, TGEN, and German samples). The minor and major alleles, minor allele frequency, likelihood ratio p-value, and odds ratio are given for each SNP. Odds ratios represent the risk for the minor allele using an additive model. Chromosome, base pair locations, and RefSeq gene locations were taken from the UCSC Genome Browser (March 2006). The genotyping status for each SNP is reported individually for each study (GAIN-BP, TGEN, and German samples) as imputed (I) or observed (O). Table abbreviations: BP- base pair; Alleles minor, – major allele; MAF- minor allele frequency; CHR-chromosome
Genes (244): ABHD10 ACOT6 ACOXL ACTN1 ADAM29 ADAMTS16 ADAMTSL1 ADGRB1 ADGRB3 ADGRF5 AGBL4 AK5 ALDH1L2 ANKFN1 ANO4 AQP9 ARF1 ARHGAP26 ARL1 ARL15 ARMC9 ARNT2 ASIC1 ASIC2 ASTN2 ATRNL1 B3GAT2 BDH1 BOD1L1 BORCS5 CACNA1C CACNA2D3 CAGE1 CAMTA1 CAP2 CCL15 CCNI CCSER1 CD86 CDC42BPB CDH4 CENPU CERS6 CGA CHMP2B CHPT1 CHRNB3 CHST11 CLUL1 CNBD1 CNNM1 CNTN4 CNTN5 COL19A1 COL23A1 COLEC12 CPPED1 CRADD CRYL1 CSMD1 CSMD2 CTXN3 CUX1 CYP2C18 CYP2C19 DIP2C DNAH5 DOCK2 DPP6 DPYS DYNC2H1 DYRK1B E2F3 EBAG9 EHMT1 ESRRB FAM180A FAM241A FAT2 FBL FGF14 FMOD FRMD4B FRMD6 FSTL1 GABRB1 GABRB2 GALNT16 GATA3 GFRA1 GNG7 GOT1 GPR156 GRIK2 GRIN2B GRXCR1 HELB HJURP HOXA3 HOXA4 HSF5 IGF1R IGF2R IL17B INSIG2 IQGAP2 IQGAP3 IRAG1 JADE2 KCNAB1 KCNJ6 KCNMA1 KDM4C KIAA0408 KIAA1217 KIAA1549L KIF16B KIF1A L3MBTL4 LAMA3 LDLRAD4 LHFPL6 LIMA1 LMBRD1 LRMDA LRP1B LRRC3B LRRTM4 MACROD2 MAP1LC3B MAP3K5 MECOM MEP1A MGAM MINDY4 MTHFD1L MTMR14 MTMR4 MYH13 MYH4 MYH8 MYO18B MYO7B MYSM1 NAALADL2 NALF1 NAV2 NBEA NCEH1 NCOR2 NFIB NKAIN2 NPAS2 NRG3 NRXN3 NTM NUGGC ORAI2 OTUD3 PAIP2B PCYOX1L PDE1C PHF10 PHLDB2 PIEZO2 PLCG2 PMS1 POU1F1 PPM1E PRDM14 PRDM16 PRDM2 PRKG1 PRKN PRKRIP1 PTGFRN PTPN3 PTPRD PTPRJ RAB38 RAD51C RALGPS2 RAP1GAP2 RASD2 RBM20 RCBTB1 RNF43 RXRG RYR3 SAA2 SACS SEMA5A SEPTIN4 SERPINE2 SH3GLB1 SHISA6 SIM2 SIPA1L1 SLC25A21 SLC29A3 SLC38A1 SLC38A10 SLCO3A1 SLIT2 SMAP1 SOD2 SOX5 SPAG1 SPOCK3 SQOR STARD13 STK24 SV2C SYNE1 SYNE2 SYT6 TAFA4 TAGLN3 TBC1D4 TENM4 TEX14 TIAM1 TMEM117 TMEM26 TMOD4 TNFRSF10B TNFRSF10D TNNT3 TP53RK TRHR TRIM66 TUBA8 TVP23A TWF1 UNC13C UST WDR27 WWOX ZBTB16 ZFYVE28 ZGRF1 ZNF304 ZNF749 ZNF804B

Column: NIHMS258587-supplement-4.xls-Primary_analysis-GENE
Caption: shown in Figure 1, with 2,507 SNPs (0.1%) showing evidence for association at p<0.001 (**Supplementary Table 1**)  Supplementary Table 1: Association Results for the top 2,507 SNPs with p < 0.001 identified in the primary attempted suicide association analysis. Likelihood ratio p-values are given for both the primary study (GAIN-BP, TGEN, and German samples) and the replication study (Wellcome Trust Case Control Consortium, STEP-BD and University College London samples). Odds ratios for both studies represent the risk for the minor allele using an additive model. Meta-analysis results for the combined samples are presented for SNPs with odds ratios in the same direction. Chromosome, base pair locations, and RefSeq gene locations were taken from the UCSC Genome Browser (March 2006). The genotyping status for each SNP is reported individually for each study (GAIN-BP, TGEN, and German samples) as imputed (I) or observed (O). Replication data was not available for 101 of the 2,507 SNPs. Table abbreviations: BP- base pair; Alleles – minor, major allele; CHR-chromosome
Genes (231): ABHD10 ABTB2 ACOT6 ACOXL ACTN1 ADAMTSL1 ADGRB3 AKAP7 ANKFN1 ANO4 APOBEC2 ARAP3 ARL15 ASAP1 ASTN2 ATP10A ATRNL1 ATXN7L1 BBOX1 BORCS5 BRI3BP C1orf87 C2CD2 CACNB2 CACNG1 CADPS CAMK2D CAMTA1 CAP2 CATSPERB CCDC148 CCNI CDCA8 CDH12 CDH4 CHMP2B CHRNA4 CLEC2A CMIP CNTN4 CNTNAP2 CNTNAP5 CORO2A CREG1 CSMD1 CSMD3 CTNNA3 DCC DEFB131A DGKB DIP2C DMRT3 DNAAF9 DNAH5 DNAH6 DOCK8 DPYS DSCAM EBAG9 EML5 EPB41L3 FAM110C FAM178B FAM180A FARP1 FOCAD FRMD4A GABBR2 GABRB1 GALNT17 GAS7 GFRAL GLIS3 GNAI1 GPC5 GRIK1 GRIK2 GRM1 GRM7 GRM8 GYG1 HELZ HLTF HNRNPLL HS3ST4 HSD17B12 IFT140 IL4R IMMP2L INPP4B INSIG2 IRF2 ITGA6 ITPR3 JAK1 KBTBD8 KCNAB1 KCND3 KDM4C KIAA1549L KNG1 LAMA3 LAPTM4B LDB2 LEKR1 LRP1B LRRTM4 LSAMP MAML3 MAP10 MCF2L2 MCM9 ME2 MECOM METTL24 MTHFD1L MTSS1 MYO10 MYO16 MYO18B MYO7B MYOM2 MYSM1 NAALADL2 NALF1 NAV2 NBEA NELL2 NETO1 NFIA NFYA NKAIN2 NRXN3 NSMCE1 NUGGC OR4K13 PAX7 PDE11A PDE1C PEBP4 PITRM1 PLAGL1 PLD5 PLPPR5 POU1F1 PPFIBP2 PRDM11 PRIMA1 PRKCB PSG4 PSG9 PSMD14 PTER PTPN3 PXDNL RAI14 RAP1GAP2 RBM20 RBMS3 RELN RFWD3 RGS7 RMI2 RNF13 RNF7 SACS SART3 SCOC SCTR SGCD SGPP1 SGSH SH3GLB1 SH3PXD2B SIM2 SIPA1L1 SLC22A3 SLC25A21 SLC28A1 SLC2A13 SLC38A1 SLC4A11 SLCO5A1 SMCHD1 SNED1 SNX8 SOAT1 SOHLH2 SORBS1 SPART SPNS3 SSR1 ST6GAL2 STARD4 STEAP4 STK24 STX8 STXBP6 SV2C SYNE1 SYT6 TC2N TCERG1L TCF12 TCF4 TEK THSD7A TIAM1 TMEM117 TMEM132C TMOD4 TNFRSF10D TNK1 TNNT3 TRIM35 TRPM3 TSHZ2 TTC12 TTC8 TUBA8 TXNRD2 UMODL1 URGCP USP24 VCAM1 VWA5B1 ZDHHC21 ZFYVE28 ZNF440 ZNF550 ZNRF1

Column: NIHMS258587-supplement-8.xls-suicide_stratified_etoh_subst-GENE
Caption: (rs2900032 and rs2175671) appeared on both top SNP lists with a p < 0.001 (**Supplemental Tables 5**)  Supplementary Table 5: Association Results for the top 2,274 SNPs with p < 0.001 identified in the substance abuse/dependence attempted suicide association analysis (GAIN-BP and TGEN samples). The minor and major alleles, minor allele frequency, likelihood ratio p-value, and odds ratio are given for each SNP. Odds ratios represent the risk for the minor allele using an additive model. Chromosome, base pair locations, and RefSeq gene locations were taken from the UCSC Genome Browser (March 2006). The genotyping status for each SNP is reported individually for each study (GAIN-BP, TGEN, and German samples) as imputed (I) or observed (O). Table abbreviations: BP- base pair; Alleles – minor, major allele; MAF- minor allele frequency; CHR-chromosome
Genes (237): ABLIM2 ABTB3 ACACB ACTN1 ADAMTSL1 AMIGO2 ANK3 ANKS1A AOAH APAF1 APBA1 ARFGAP2 ARL15 ARSB ASAP1 ASZ1 ATE1 ATG3 ATXN7L1 B3GAT2 BBOX1 BBS5 BCAT1 BFSP1 BLTP3A BRSK2 C6orf118 CACNA1S CADPS CARTPT CAV2 CCDC148 CCDC80 CECR2 CELF2 CELF4 CEMIP CFTR CGRRF1 CHRM3 CHRM5 CHST11 CIZ1 CLYBL CNIH1 CNTN5 COL4A4 CORO2A CPEB2 CPNE8 CPXM2 CRABP1 CREB5 CSMD1 CSTPP1 CTNNA2 CTNNA3 CTTNBP2 CTU2 CYP4F2 DAB1 DDX20 DEPTOR DKK2 DLG2 DNAH6 DNASE1 DNM1 DOCK5 DPF2 DPYSL2 DSCAM DTHD1 EFHC1 ELF5 EPB41L3 EPS15L1 ESR2 FAM135B FAM241A FARP1 FARSB FHIT FYCO1 GABRG3 GABRR3 GALNT17 GALNT18 GLI3 GLIS3 GPC5 GRHL2 GRID2 GRIK2 HEBP2 HGF HPS1 IL1RAP IL4R INKA2 INPP4B INSYN2B IQGAP2 IRF2 ISM1 ITIH4 KANK1 KCND3 KIAA1549L KIF16B KLHL41 LAMA4 LMBRD1 LRP4 LTBP2 LUZP2 LZTS2 MACROD2 MAGEL2 MAGI2 MAML3 MAPKAPK2 MCPH1 MCTP2 MEAK7 MED12L MTCL1 MVB12B MYO9B MYOM3 MYPN NALF1 NAV3 NBEA NCAM1 NCAM2 NCMAP NCOA1 NFATC1 NPAS3 NR5A2 NTM NTRK3 NXN OC90 OPCML OSBPL6 PACSIN3 PAMR1 PAQR8 PDE3A PDE7B PDE8B PDGFRL PLCZ1 PLXNA4 PMFBP1 POLR2B PRKCE PTPRN2 QTGAL RAB11FIP4 RAF1 RAPGEF1 RASA3 RBM20 REST RFC3 RHBDD1 RHBDL2 RNLS ROBO2 RREB1 S1PR2 SEMA4D SESN3 SGPP2 SHANK2 SLC28A1 SLC2A13 SLC30A1 SLC35A5 SLC44A5 SLC9A1 SLCO5A1 SLIT3 SMAP1 SMOC2 SMYD3 SNRPA1 SNX4 SPATA16 SPATA6 SPATS2L SPNS3 SPON1 STAB2 STIMATE STK39 SUSD1 SV2C SYN3 SYNE1 SYNPO2 SYT9 TAFA1 TBCD TCERG1L TCF15 TCHP TDP2 THY1 TMEM117 TMEM132C TMEM135 TMOD4 TMPRSS2 TRAM2 TRAP1 TRIM41 TRIM6 TTC12 TTC39B TTC7A TULP4 UBE2QL1 UBOX5 USP2 UST UTP20 VAV3 VWA8 WWOX XXYLT1 ZFR2 ZNF385B ZNF516
